Source: Rummagene, which extracts columns of genes from supplementary tables. Genes are given as human symbols even where the study used another organism, and not in the table's order.

Genes (14): CCR7, CD14, CD19, CD38, CD4, CD8A, CXCR5, IL17A, IL4, IL7R, KIT, NCAM1, PTGDR2, PTPRC
Column: 12865_2022_505_MOESM1_ESM.docx-0-Ab; 12865_2022_505_MOESM1_ESM.docx-0-Fluorochrome
Caption: The PBMCs were washed twice and resuspended in **1**  Additional file 1. Table S1: Antibody information

Paper: PMC9175382
